Paper: PMC8383449
Source: Rummagene, which extracts columns of genes from supplementary tables. Genes are given as human symbols even where the study used another organism, and not in the table's order.

Column: Table_2.DOCX-0-Gene
Caption: NFKB1 variant. For details of variants in each assumed inheritance, see Supplementary Tables 1, **2**  Click here for additional data file
Genes (13): NBPF12 PER1 DIPK2B LAMA2 OBSCN KIF21A POTEH COL20A1 CLIC2 FANCA FBXL8 AHNAK2 PCDHB7

Column: Table_1.DOCX-0-Gene
Caption: identification of an NFKB1 variant. For details of variants in each assumed inheritance, see **Supplementary Tables 1**  Click here for additional data file
Genes (64): ZNF696 ST3GAL6 SLC17A2 RAB32 LRRC7 CNPY1 NBPF12 HAND2 DHX40 RNF213 GCNT1 PLCZ1 PLEKHO2 SNRNP48 NRDE2 IFIH1 MROH1 DEFB114 ZNF17 LZTS3 KLKB1 STX5 ZC2HC1B CYP2A6 EARS2 LRRN3 BDKRB2 FBXL8 LGI4 COL20A1 KIRREL1 DEFA5 MBD3L3 OR4X2 TRIT1 WDR41 TUT1 SPTBN2 AFAP1 CFAP57 PRR14L DPH7 PKP2 HCRT ADCY7 TP53I13 MYADM IGFBPL1 GRID2IP CLEC2A FRMD4B KDR ZNF600 ZSCAN4 AHNAK2 C10orf71 PCDHB7 CEP164 ZNF404 SOX12 NWD1 FBXL4 NFKB1 BORCS8
